Gene lists read by software from the paper's tables and supplementary files (Rummagene). Names were converted to human gene symbols, whatever the organism studied; row order is not kept.

Genes (20): RNASE1 LRRC15 RCAN2 FZD10 ARL4C DACT1 HLA-DRA MSMP MMP13 VEGFC TYROBP CTSH VIT EGR2 HLA-DRB4 FAP IL11 AMTN C10orf105 APOD
Column: cia-16-187.nxml--Symbol
Caption: There were **2**  Top 20 Differentially Expressed mRNAs in Osteonecrosis of the Femoral HeadC10orf105ARL4CEGR2LRRC15AMTNIL11FAPVEGFCFZD10MMP13MSMPVITHLA-DRB4RNASE1RCAN2DACT1APODTYROBPCTSHHLA-DRA

Paper: PMC7851582
